Paper: PMC4780719
Source: Rummagene, which extracts columns of genes from supplementary tables. Genes are given as human symbols even where the study used another organism, and not in the table's order.

Column: dddt-10-1009.nxml--Primer_set
Caption: analyzed using CFX96 Real-Time PCR System. Primer sequences for the genes are described in **Table 1**  Primers for real-time polymerase chain reactionBAG3BCL2A1BCL2L10BIRC3CD40LGCD70CIDEAFASLGTNFRSF9TNFSF10TP73GAPDH
Genes (12): TNFRSF9, CD40LG, CD70, BIRC3, BCL2L10, FASLG, CIDEA, BCL2A1, BAG3, TNFSF10, TP73, GAPDH
